Paper: PMC10839098
Source: Rummagene, which extracts columns of genes from supplementary tables. Genes are given as human symbols even where the study used another organism, and not in the table's order.

Column: Table_1.xlsx-Sheet2-Unnamed_1
Genes (110): FOXO1 CIITA ID3 MEF2B CD79A ITPKB ZFP36L1 ZMYM3 EP300 TBL1XR1 FAS CCND1 KMT2C NRXN3 TP53 BIRC3 BTG2 KRAS LRRN3 LYN MAP2K1 KRT20 NCOR2 CCND3 PIK3CA SGK1 MPEG1 MTOR MYD88 SIN3A JAK2 CD58 ZNF608 CREBBP CD70 TMSB4X P2RY8 POT1 SF3B1 STAT6 PRDM1 DTX1 SPEN NOTCH3 BCL6 CD36 FBXW7 NRAS MYC B2M RIPK1 TSC2 ATM NOTCH2 EBF1 IGLL5 ARID1A PTPN6 H1-4 CD79B EGR2 MYOM2 BTG1 BCL2 LRP1B POSTN CHD2 RET SAMHD1 PCLO IRF4 TYK2 ACTB MAPK7 IRF8 CXCR4 CARD11 SOCS1 TET2 CIC RAG1 TNFRSF14 TRAF2 TCF3 STAT3 H1-2 EZH2 H2AC21 KIR2DL1 IKBKB MED12 SLITRK3 NOTCH1 KMT2D DDX3X TNFAIP3 TGM7 ROBO2 FGFR3 GNA13 BRAF XPO1 UBE2A CCND2 DUSP2 KLHL6 NFKBIE BCOR PIK3CD PIM1
